Paper: PMC12145347
Gene lists read by software from the paper's tables and supplementary files (Rummagene). Names were converted to human gene symbols, whatever the organism studied; row order is not kept.

Column: 12672_2025_2835_MOESM1_ESM.xlsx-S1-Table_S1_Meta-results_of_SMR_analysis_of_UKB_versus_Fenland_cohorts
Genes (8): FUT8, WFIKKN2, ICAM5, KLK13, INHBB, RNASET2, TGFBI, SELL

Column: 12672_2025_2835_MOESM1_ESM.xlsx-S3-Table_S3_Differential_expression_analysis_of_limma_of_ICAM5
Genes (432): DUSP4, RET, CFD, HOXD1, PON3, NME3, BARX1, DLGAP5, SFTPD, MYBPHL, NAMPT, AKR1C1, ALS2CL, MAP3K6, UCK2, CTF1, CYP4B1, CENPA, CDKN3, SLC16A9, COL9A2, CDK1, TFPI2, DPP4, LYPD6B, FNDC10, LTBP4, TMEM130, HNF1B, MBIP, MLLT11, FOLR1, AK1, AGER, SUSD4, FGA, IRX3, MMP12, C1orf116, HLA-DRB5, ATP11A, TSPAN8, RAB7B, METRN, CST6, MAD2L1, IL27RA, MFAP4, ARHGAP45, MTHFD2, ABCA3, EPS8L3, RASSF7, PALM3, BMP3, SMOX, CACNA2D2, CCNJL, DNAJC12, CDC20, CH25H, SMOC1, SCGB3A2, SLC7A2, PABPC1L, GCNT3, CPE, SFTA2, PPP1R14C, CHGB, ANXA10, SFTPA1, TEF, CCNL2, PEBP4, AKR1C3, PRSS8, CIMIP1, AKR7A3, CDC42BPG, SERPIND1, S100P, HLA-DPB1, SCGB3A1, IL1R2, PBK, TNFRSF12A, GPC4, CLDN9, MYBPH, HOXB9, DLL3, ELFN2, BOK, RPS6KA2, LENG8, NKX2-1, CTSH, ASCL1, MUC15, CAMK1D, ESYT3, TNNC1, STC1, ST3GAL5, PIP5KL1, CAPN8, NDNF, SHISA3, RHPN1, SYTL1, MYBL2, CA12, UCHL1, CTSD, C16orf89, CD207, CD1A, DEFB1, BAIAP2, LRRN4, ECT2, SLC16A5, COMP, ALPL, SELENBP1, CCL20, ACAD8, F5, KCTD3, MSMB, PRSS2, NUF2, LRRK2, BNIPL, AQP3, PFN2, GAL, CHIT1, HGD, GGTLC1, CLIC3, SLC16A14, NFIX, AKR1C2, FGG, CEP55, TSPAN4, CISH, ADGRF1, CPA3, CCNB2, HOPX, TPPP, NTS, SCUBE3, TXNRD1, CX3CL1, PLA2G12B, ZDHHC11B, EPDR1, TMPRSS2, PPP1R1B, RPS4Y1, CCNA2, FBP1, GPD1L, MUC5AC, KCNK5, SLC25A29, LGALS4, FBXL16, P3H2, BTBD9, KLK12, SCGB1A1, PER3, TMEM63B, PRR15, TNNC2, RCN3, MUC21, SNX21, PODNL1, STING1, DLC1, CHRDL1, AQP4, GLCCI1, CD74, LRRC75B, BMAL2, SCTR, KLK14, LY6E, C2CD4A, CRYM, NEK2, B3GNT8, SFTPB, SORCS2, CKB, EHD2, SLC26A9, NHERF2, BIRC5, NRGN, KRT15, MMP28, CYP24A1, CPS1, GDF15, DLX3, PRR15L, CYTH3, MS4A15, SOD3, TCEA3, VIL1, ZNF750, CLIC6, RTN4RL2, B3GNT7, AURKA, PHLDA3, MROH6, HMMR, BCAM, CYP2S1, AK4, MAPK8IP3, TLR2, AQP1, PTPN13, BMP6, PLA2G4F, HSD17B6, CENPW, CXCL5, SPTB, ZNF385B, C12orf75, HLA-DQB1, PPL, PAEP, IFT57, TFF3, SLC22A31, NAPSA, EGLN3, ABCC6, REEP6, BICDL2, IVL, BASP1, C7, COL4A4, MALL, ALOX15B, KRT6A, CALCA, GLB1L2, LPCAT1, AKR1B10, PCSK1, ABCA4, SERPINB5, FOXQ1, SLC2A1, TMED7, CLDN3, MAP1LC3A, CRABP2, BACE2, HLA-DMA, TESC, RETN, SYT12, MEGF6, CITED2, STEAP4, MAGI3, BRINP1, FABP3, TCN1, FHOD1, AHDC1, TM4SF5, APOD, SLC60A1, ICAM1, ABCC3, PTK7, QPCT, INHA, TPPP3, NAB2, MAPK15, SFTPC, SFTPA2, ARHGEF19, AGRN, FAM184A, PCP4L1, MXRA8, ABCC2, KCNC3, HLF, ROS1, ADH1B, APOH, NQO1, CYP4F3, TPSB2, TFF1, HLA-DQB2, IL6R, FGFR3, SYT13, MAB21L4, AOC1, HIP1, ELN, FLNA, AMOT, NPNT, CPLX2, DKK1, ABO, ECHDC2, SUSD2, HOXB7, PIGR, IRX2, PI3, FBXO2, STEAP1, HJURP, ITGA3, SCNN1B, PLOD2, RRAD, CDH17, MARCO, DDC, SLC16A1, MYEOV, RNASE1, NPC2, AURKB, CDKL2, MUC5B, FGL1, CPAMD8, KCNN4, SLC34A2, TMEM125, CD164L2, MUC1, IL37, HAS3, PLXNB3, RGL3, MMP1, PTPRU, SCEL, GLB1L3, ATP13A4, GPX2, MMP13, IRX5, MYO1G, HHLA2, TMEM150A, MGLL, CEACAM6, GRAMD2A, FOXJ1, ANKRD65, ARHGAP40, NNMT, LTBP3, KLHDC8B, TMEM176A, AGR3, UBTD1, CTSE, MUC13, TPSAB1, PRAME, BPIFA1, HLA-DRB1, RHBDL1, SLC1A7, COL4A3, FCGBP, SDC1, EVPL, GABRE, RRM2, XKRX, SLC7A11, MET, HSF4, CACNB1, FCER1A, TPX2, GCLC, FAAH, TRIP6, CFAP221, KRT6B, KYNU, EPHX1, WNT7B, WFDC2, MSLN, CDC42EP1, INHBB, FOXM1, PGGHG, STC2, CCNB1, IRS2, CXCL14, FGB, RHOBTB2, LMO3, MVP, TLE2, ADGRF5, CAPS
